Gene lists read by software from the paper's tables and supplementary files (Rummagene). Names were converted to human gene symbols, whatever the organism studied; row order is not kept.

Genes (46): ABCC10 ALPG ANKRD24 ARHGAP23 ARPC5 ATP11C CFAP119 CITED1 CLEC18A CNOT1 DCST2 DHX40 DLG3 DNAAF1 DNAH1 DSCAML1 DSP ERVFRD-1 FAM184B FCSK GALT GOLGA6L2 GRM8 IDH2 ITPR1 KCTD1 MUC15 MUC19 MUC4 MYO1A PML PRSS1 RPL23A SCARA5 SPRY1 SS18 SUSD2 THOP1 TRIM37 VWA5A WDR13 XDH ZNF346 ZNF48 ZNF536 ZNF716
Column: supp_gr.226993.117_Supplemental_Table_S4.xlsx-ICC_1T_SNVINDEL_table-Unnamed_5
Caption: Supplemental Material

Genes (64): ADGRB3 AIMP1 AKAP13 ANKMY2 ANKRD33 AP3B1 ARHGAP44 BAP1 BAZ1A CDHR5 CDK5RAP2 CIT CSNK1G3 CYP19A1 DDX23 DTX2 DYNC2I2 ECE2 ENDOV EPB41L1 FBXO48 FLG FMNL2 FSCN1 GABRA3 GLG1 ITGB1 KNTC1 KRTAP10-4 MCRIP2 MGAM MKRN2OS MTFMT NAP1L1 NECAB3 NHS NOLC1 NTRK3 OLFML1 PCDHB4 PCLO PKHD1 PNLIPRP3 POGZ PPFIA2 PUF60 RAB30 RBX1 RGPD3 SCRIB SLC9A4 SPNS2 TAS2R46 TBC1D4 TBX21 TJP1 TLN1 TNNI2 TUBB8 TUBG1 UCP3 VDR VWF ZNF827
Column: supp_gr.226993.117_Supplemental_Table_S4.xlsx-ICC_17T_SNVINDEL_table-Gene
Caption: Supplemental Material

Genes (42): ALG3 AP1B1 ARSB BAP1 CFAP74 CHP2 CHRFAM7A CLEC3A DHX15 FAIM2 GBA2 GSTM5 HYDIN IDH2 IGFN1 IL17REL LOXL4 MAP2K1 MFSD2B MRPS27 NANOG NCOR1 NPIPA5 OBSCN PFKFB2 PLXNA1 POTEJ PRB1 SAV1 SELPLG SLC16A8 SLF1 SMC6 TACC2 TMEM132A TNIK TRIM44 TUBB2B USP17L18 ZAN ZNF594 ZNF705G
Column: supp_gr.226993.117_Supplemental_Table_S4.xlsx-ICC_30T_SNVINDEL_table-Gene
Caption: Supplemental Material

Genes (45): ADAR AQP12A BCLAF1 BCOR CAGE1 CCHCR1 CDK9 CRBN CUL9 DCAF5 EEA1 FAM117B H1-4 HNRNPR ITM2A KCNQ5 KCTD9 KMT2A LHX8 METTL21C MST1 MUC19 MUC22 NAP1L1 OR10J1 OR5AS1 PCDHB3 PHF23 PPP1R9A PROB1 RAB3GAP2 RASSF5 RBMXL1 RHOBTB2 SCAND3 SFT2D2 SORBS1 SP100 SRF TMSB4X TTC7A TTN VWA5B1 ZBTB4 ZFR
Column: supp_gr.226993.117_Supplemental_Table_S4.xlsx-ICC_33T_SNVINDEL_table-Gene
Caption: Supplemental Material

Genes (13): ANKRD36 GRM7 KMT2B KRT76 KRTAP1-1 LRFN5 NBPF20 PCDHB16 PHF2 PRAMEF4 SMCHD1 SSH2 ZAN
Column: supp_gr.226993.117_Supplemental_Table_S4.xlsx-ICC_55T_SNVINDEL_table-Gene
Caption: Supplemental Material

Genes (37): ALKBH7 AP1S1 CATIP CIP2A CPSF7 CTSA DAB2IP DAP DHFR EFHB FOXK1 FURIN INVS IPO4 IRF2BPL LRRC37A3 MINK1 MUC2 MUC3A NBEAL1 NFASC PFKFB2 PKNOX1 POLR3K POM121 PPARD PRB2 RYR2 SAMD11 SPTBN4 TACR3 TCF3 TSC22D4 UNC93A UPP1 ZDHHC11 ZNF282
Column: supp_gr.226993.117_Supplemental_Table_S4.xlsx-ICC_63T_SNVINDEL_table-Gene
Caption: Supplemental Material

Genes (149): ABL2 ACKR4 AGL AHCTF1 AHNAK2 AIFM3 AMER1 AMOTL1 ANKRD30B ARSB ATF6B ATP8A1 BAIAP2L2 BHLHE40 BTG1 CACNA1B CALCA CASP10 CIC COL9A3 CRIPTO CYP4F8 D2HGDH DDHD1 DDX56 DHX32 DLAT DNAH8 DTWD2 DYM EDA EDEM1 EFR3A ENTREP1 EPHA1 EPRS1 ERI1 ESPL1 FAIM2 FBXO38 FCGRT FGL2 FHL2 FOXP1 FRMD4B GBP2 GC GOLGA4 GOLGA8K GOLPH3 GPAA1 GPR22 GTPBP2 H2AC13 IGSF3 IL10RA IL17RA ITGA11 ITPKC KBTBD13 KIF2C KLF5 KLHDC9 KLHL23 KPNA1 KRAS LMTK3 LPIN2 MALT1 MAMDC4 MATCAP2 MIDEAS MMACHC MTA1 MTHFD1 MTHFD2 MTMR9 MUC2 MYO10 MYO18B MYOM1 MYOM2 MYRFL NALCN NCAPH2 NCF4 NCOA2 NDUFAF7 NEK9 NOP14 NR3C2 NSUN2 OSCAR OXNAD1 OXSM PAQR3 PBX3 PCDHAC1 PDE4D PDE7A PIK3R3 PINK1 POM121 PRDM2 PTPRK RAB5IF RABGAP1L RBM15B RBM24 RPAP3 RPGR RYR3 SART3 SCRN3 SEMA4G SERINC4 SLC26A9 SLC38A2 SLC45A1 SLC6A8 SLC6A9 SNX1 SNX32 SNX6 STC2 SYNE3 SYT7 TAF2 TAOK3 TFDP1 TG TGFBR1 TGS1 TIAM1 TM7SF3 TMEM205 TMPRSS13 TUBB6 UNCX UPP1 USP47 UVRAG VEGFB WDR73 WRNIP1 WWC1 ZFTRAF1 ZNF792 ZNF814
Column: supp_gr.226993.117_Supplemental_Table_S4.xlsx-ICC_64T_SNVINDEL_table-Gene
Caption: Supplemental Material

Genes (188): ABTB3 ACP3 AGTPBP1 ANKRD11 AP3B1 ARHGDIG ARRB1 ASCC3 ATP9B BBOF1 BPI BRINP1 C2CD3 CBFA2T3 CDH26 CEP126 CHST10 CIITA CKAP5 CNST COL16A1 COL5A1 CPSF6 CSMD1 CXorf66 DAP DENND2B DMKN DNAAF5 DNAAF9 DNAH11 DNAH12 DNAH7 DYSF E2F3 EDIL3 EFCAB7 EIF2S3B EIF4G2 ERP44 ESR1 EVC2 EVL EXOC3L4 FADS6 FBLN7 FCGBP FLNC FUBP3 FZR1 GALM GOLGA8K GRID2 GRIK2 GRM7 HADHA HAS3 HCRTR2 HDC HPCAL4 HPSE2 HSPA13 IDI2 IGF2BP3 ISM1 ITGA1 ITPKC IWS1 JPH3 KCNC1 KCNG2 KIAA1328 KISS1R KNTC1 KRT18 KRTAP9-8 L1CAM LAMA2 LONP2 LRP1B LUZP1 MACF1 MAN2A2 MAN2B2 MAPK8IP3 MEAF6 MIDEAS MMP15 MRPS27 MSANTD2 MTR MUC5AC MYH6 NAA35 NAT14 NBPF10 NCDN NCOR1 NECTIN1 NELFA NPR3 NSUN2 NUP58 OLIG3 OPLAH OR13C5 OSGIN1 OTOGL OXR1 P4HA1 PARN PBRM1 PBXIP1 PCDH11X PCDHA11 PCNX2 PDCD6IP PDE1C PDPR PIANP PIEZO2 PNMA5 POTEG PPP1R9A PSG7 RAB11FIP5 RAD21 RBMXL3 RBPJL RECK RFPL4A RIC1 RIC8A RNF224 RSPH3 RTBDN RYR3 SBNO1 SCN11A SEC24D SETBP1 SF3A3 SFMBT1 SLC17A5 SLC30A4-AS1 SLC35D1 SLF2 SNRPD2 SORT1 SP4 SPCS3 SRPK3 SSH1 STAG2 STXBP1 SVEP1 SYT5 TAF7L TARBP1 TCP11L1 TECTA TET2 TFAP2C TIMELESS TJP2 TMC1 TMEM88 TMPO TNFRSF9 TNIK TRIM66 TSEN54 UBR2 UBR3 URI1 USO1 VCL VPS13A VWA1 WRAP73 XRN2 ZBED8 ZC3H11A ZIC1 ZNF226 ZNF628 ZNF773 ZNF814
Column: supp_gr.226993.117_Supplemental_Table_S4.xlsx-ICC_70T_SNVINDEL_table-Gene
Caption: Supplemental Material

Genes (56): ACKR1 AGTPBP1 ALDH1L2 ARHGAP17 ARID1A ATP1B1 BRAF BRD9 CDH22 CDK11B CDK5RAP2 CHD4 COL5A2 COL6A3 COX4I2 CXCR2 DCHS2 ELP3 FCRL5 GALNT2 GHR H4C11 HTT IL11 KCNG4 KCNQ3 KRTAP4-7 KRTAP5-7 MGA MUC4 MUC5B NUP210L OR2T2 PCBP2 PCDHGA6 PDCD1 PDE4D PFKFB2 PIK3AP1 PKLR PRMT2IP PTPRT PWP1 SALL2 SCN9A SCYL3 SERPINC1 SPAG16 SSH1 SYNE2 TCHH TOR1AIP1 UBA6 ZFHX4 ZNF354C ZNF469
Column: supp_gr.226993.117_Supplemental_Table_S4.xlsx-ICC_75T_SNVINDEL_table-Gene
Caption: Supplemental Material

Genes (136): ABHD12 ADAP2 ADAR AGER ANKRD36C ANO8 ANPEP ANXA13 AP3B2 ARID1A ATXN2L BRAF BRME1 C9 CACNA1C CCM2L CDK12 CDKL2 CENPC CNOT1 COL4A4 COP1 CPLANE1 CPXM2 CRADD CSNK2A2 CSPG4 CTSG CUL1 CYP3A4 DACT2 DIP2B DMKN EME2 ESPL1 FA2H FAM194C FAT2 FCRL3 FSTL5 GAB2 GAS2L1 GATM GPC5 GPR42 GRK2 GRM7 HOXC8 INSM2 INTS7 IQGAP2 IRX3 KAT6B KCNB1 KMT2C KMT2D KRT73 KRTAP4-8 LAMA1 LCA5L LEMD3 LIAT1 MACF1 MAP3K13 MATN3 MCF2 MROH5 MUC4 MYH13 MYH2 NBPF20 NDEL1 NFE2L1 NLRP7 NR1H2 NRP1 NUP210 OR10W1 OSTN OTOF PANK2 PANX2 PCDHA7 PCED1A PCK1 PHF12 PHYHIP PIK3AP1 PNPLA6 POLG PPP1R3A PRAMEF2 PTPN13 RAD51AP1 RELN RUNX3 SCAND3 SDK2 SEC14L6 SF3A1 SFMBT2 SKP2 SLC27A5 SLC67A2 SMAD2 SNX11 SPP1 SPTBN2 SRCAP SRI STAMBP STRA6 STX10 SYNE1 TENT4B TMEM143 TMEM154 TNN TPH2 TRAPPC11 TRAPPC8 TTC23 TTN TXNDC2 USP24 VPS45 WDR5B WFS1 YTHDC2 ZFP36 ZNF14 ZNF441 ZNF45 ZNF451 ZNF587B ZNF79
Column: supp_gr.226993.117_Supplemental_Table_S4.xlsx-ICC_81T_SNVINDEL_table-Gene
Caption: Supplemental Material

Genes (9): CFD CLVS2 DNAI2 KRABD1 LGR5 OTOG SND1 TBC1D5 WRN
Column: supp_gr.226993.117_Supplemental_Table_S5.xlsx-ICC_1_SV_table-Unnamed_4
Caption: Supplemental Material

Genes (34): ADGRB2 ATP1A4 BRD10 CDK6 CREB5 CYP7B1 DGKI DSCAM ELP4 EPHA2 GLIS3 GLP2R GML GPR176 HDAC9 HSF2BP KCNQ5 KIF24 MALRD1 MAP2K1 MROH9 OGT PPM1A PTPRD PUF60 RPH3AL SCLT1 SCN11A SH3BGR SOCS5 SORCS1 TTC17 USH2A XXYLT1
Column: supp_gr.226993.117_Supplemental_Table_S5.xlsx-ICC_17_SV_table-Genes
Caption: Supplemental Material

Genes (26): AKT3 ARL1 ART3 CD46 CFAP299 CRLF2 CROCC DBR1 ERBB4 FRMD3 GRIN2D HHAT IREB2 KCNQ3 KDM5B MYO15B PCSK1 PHF23 PIK3C2B PPHLN1 PTGFRN PTK2 RASA1 TGFBR3 TKFC TTC28
Column: supp_gr.226993.117_Supplemental_Table_S5.xlsx-ICC_30_SV_table-Genes
Caption: Supplemental Material

Genes (39): ACE2 ACVR1 ADGRG2 AUTS2 COL19A1 DCDC2C DPYD DSCAML1 ELMO1 EYS FBXO16 FBXO24 FHIP1A FHIT LGR4 MAPK6 MED18 MZT1 NEGR1 NF2 NRG3 OTUD5 PAK2 PARD3B PBRM1 PDE1C PGBD5 PTPRM RBM39 RIMS1 SI SMAD1 SNTG2 SSBP2 TBC1D7 TRAPPC9 UGT3A1 VPS13D WWOX
Column: supp_gr.226993.117_Supplemental_Table_S5.xlsx-ICC_33_SV_table-Genes
Caption: Supplemental Material

Genes (7): C2orf80 CFAP46 CNTN1 CSMD3 CTNNBL1 GLG1 XPO6
Column: supp_gr.226993.117_Supplemental_Table_S5.xlsx-ICC_55_SV_table-Genes
Caption: Supplemental Material

Genes (137): ABCB1 ADCY5 ADGRL3 AKAP13 AKAP6 ALPK2 ANK2 ANKS1A AP3B1 APOH ATP2B1 ATP6V0A4 ATXN3 BAIAP2L1 BAZ2B BFSP2 BMP6 C6orf136 CA13 CABLES1 CACNA2D1 CATSPERB CCDC73 CDC42 CDK9 CEP128 CLHC1 COL4A2 CPQ CSGALNACT1 CSMD3 CTBP2 CUBN DCAF6 DCAF7 DIPK2B DNM1L DTNBP1 EGLN3 EHBP1 ENPP7 EPB41L4A FAM13A FASTKD1 FHIT FOLH1 FOXK1 FRAS1 GATAD2A GBA2 HERC3 HIP1 HM13 HMGXB4 HNF4A IL12RB2 INPP5E IRF7 KALRN KCNH5 KDM6A KRT13 LRCH1 LRIG1 LRRC1 LYST MACROD2 MAGI3 MARK3 MCHR2 MLIP MOB3B MSI1 MYH11 NDUFAB1 NME7 NMRK1 NSD1 NTHL1 NUDCD1 NUP88 PAN3 PARD3 PARD6G PCGF3 PCSK5 PDE6B PDP1 PGS1 PIBF1 PIK3C3 PIK3IP1 PNPLA3 POLD3 POU2AF1 PRKAR1B PRKCE PRKD1 PRKDC PTEN PTPRO PYGM RAB20 RAI1 RALGPS2 RELL1 RFLNA RIDA SCN8A SDK1 SKAP1 SLC12A6 SLC5A1 SLC9D1 SMCHD1 SOX5 SRGAP2 SSR1 SUPT6H TBC1D5 TMEM131 TMEM170B TOR1A TPM4 TRMT10A TTC21A TTC39B TYW1 UBR3 UGT1A8 VMP1 VPS13B VPS52 VSTM2A WHR1 WWOX XPO6
Column: supp_gr.226993.117_Supplemental_Table_S5.xlsx-ICC_64_SV_table-Genes
Caption: Supplemental Material

Genes (86): ADAM8 ADAM9 ANKRD12 AP2A1 ARHGAP32 ARMCX4 ARNT ATP6V0E2 BNIP1 C4orf50 CA1 CCSER1 CEP126 DST ERCC8 EYS FBXO42 FIP1L1 FNDC10 GLRX3 GRID2 GSK3B HAS2 HDAC2 HIBCH HNRNPM IMMP1L KAT2B KLF5 KLHL32 LAMA4 LARP1B LDHB LMNTD1 LUZP2 MACF1 MAST2 MASTL METTL4 NBN NMNAT2 NR6A1 OSBPL3 PI4K2B PLCL1 PLXNA4 PPFIA2 PRKACA PRKG1 PRKG2 PRRC2B RASA1 RBFOX1 RBFOX2 RCAN1 RGS12 RGS6 RHOA RPRD2 RYK SASH1 SEL1L3 SFMBT1 SGCE SKAP1 SLC24A3 SLC8A1 SMAD6 SOX5 SPATA31F1 SPOCK3 SYN3 TAF3 TAS1R1 TBC1D5 THSD7B TNR TNS1 TTC17 USP2 VWA3B WDSUB1 ZDHHC7 ZFP64 ZNF250 ZW10
Column: supp_gr.226993.117_Supplemental_Table_S5.xlsx-ICC_81_SV_table-Genes
Caption: Supplemental Material

Paper: PMC5932605
